Paper: PMC10781966
Source: Rummagene, which extracts columns of genes from supplementary tables. Genes are given as human symbols even where the study used another organism, and not in the table's order.

Column: 41598_2024_51747_MOESM1_ESM.docx-6-Unnamed_0
Caption: healthy controls. Details of each dataset, including the sample descriptions, are provided in Table **S1**  Supplementary Information
Genes (58): ARFGAP2, MPZ, GALNT5, RPL37A, CHMP4B, GRAP, EREG, C1GALT1C1, LYZ, SRSF1, PLPP1, BAIAP2L2, SHANK3, KLF5, EMC2, ST7, DACT2, PSMA4, DLL4, LRFN3, LOX, ARV1, SAMD4B, CLIP2, CAMKK2, BMF, HMGN3, AMY2A, HHEX, EIF3H, AQP10, BRD3OS, SLC27A1, PMEL, FLT4, DCAF16, LIMS2, FRMD4B, TAB1, CHAC1, ARL4A, PI3, KIAA0232, HBS1L, RNF222, SAR1B, ZBTB2, RNASEH2B, TOR1AIP2, TRAM2, RBBP6, GSDMA, MT1G, NCS1, EDN1, FBXO3, NPC2, SH3RF3

Column: 41598_2024_51747_MOESM1_ESM.docx-7-Target
Caption: healthy controls. Details of each dataset, including the sample descriptions, are provided in Table **S1**  Supplementary Information
Genes (29): GALNT5, KLF5, ST7, CAMKK2, ARFGAP2, AMY2A, ZBTB2, SAMD4B, FRMD4B, DLL4, RNASEH2B, RBBP6, FLT4, CHAC1, PLPP1, LOX, BAIAP2L2, EIF3H, GRAP, DACT2, AQP10, PI3, RPL37A, TOR1AIP2, TAB1, LRFN3, TRAM2, HBS1L, GSDMA

Column: 41598_2024_51747_MOESM1_ESM.docx-8-Unnamed_0
Caption: healthy controls. Details of each dataset, including the sample descriptions, are provided in Table **S1**  Supplementary Information
Genes (73): RPL37A, HMGN3, AMY2A, TAB1, MPZ, HHEX, TOR1AIP2, C8orf48, DLL4, CLIP2, GRAP, CCER2, SOX10, SPRR2G, GFRA2, FBXO3, CHGA, KLF5, RNASEH2B, AQP10, NPC2, PI3, KIAA0232, CAMKK2, BAIAP2L2, CHAC1, DCAF16, SFRP1, LCE3E, BMF, GRHL2, EMC2, KLF2, SAMD4B, SH3RF3, SAR1B, LYZ, LIMS2, C1GALT1C1, MT1G, DACT2, ARFGAP2, ZBTB2, EIF3H, GALNT5, FLT4, GSDMA, RNF222, ARL4A, LRFN3, LCE3D, SLC27A1, TRAM2, NCS1, HBS1L, PSMA4, FRMD4B, MT1HL1, PMEL, ST7, EREG, RBBP6, BRD3OS, PLPP1, CPNE6, CHMP4B, EDN1, LCE3C, LOX, SCNN1G, SRSF1, SHANK3, ARV1

Column: 41598_2024_51747_MOESM1_ESM.docx-10-Target
Caption: healthy controls. Details of each dataset, including the sample descriptions, are provided in Table **S1**  Supplementary Information
Genes (52): HHEX, SOX10, LIMS2, CHGA, MT1G, DACT2, LRFN3, DLL4, LCE3E, BMF, RNASEH2B, TOR1AIP2, RBBP6, RNF222, EIF3H, PLPP1, NPC2, ST7, MPZ, FRMD4B, CHAC1, HBS1L, ARFGAP2, C8orf48, AQP10, LOX, PI3, LCE3C, MT1HL1, GRHL2, TRAM2, CPNE6, ZBTB2, TAB1, GSDMA, FLT4, CHMP4B, SFRP1, FBXO3, CAMKK2, LCE3D, GRAP, ARL4A, SHANK3, CCER2, SAMD4B, RPL37A, LYZ, EMC2, GFRA2, NCS1, SPRR2G
